Source: Rummagene, which extracts columns of genes from supplementary tables. Genes are given as human symbols even where the study used another organism, and not in the table's order.

Genes (8): CDKAL1 IRS1 HLA-DRB3 PABPC4 CDC123 IGF2BP2 TCF7L2 CDKN2A
Column: fendo-13-1035338.nxml--Gene
Caption: to which each SNPs belonged and summarized their detailed information in a table ( **Table 1**)  T2DM SNPs used to construct the instrument variable in EuropeansPABPC4IRS1IGF2BP2C5orf67CDKAL1DRB3CDKN2ACDC123TCF7L2

Paper: PMC9666365
